Gene lists read by software from the paper's tables and supplementary files (Rummagene). Names were converted to human gene symbols, whatever the organism studied; row order is not kept.

Genes (14): SAT1 KLHL21 MAN1A1 PHGDH GBP1 MUC13 TSPAN12 GABARAPL1 PDE4B ETV5 TSC22D3 MCTP2 ARHGAP24 MACROD2
Column: v1.xml-Table_1-Genesymbol

Genes (16): ADAM23 EPHB1 ROBO1 SNRPN TMOD2 PHGDH MDGA1 ARHGAP24 RAPGEF5 NRCAM ADGRV1 DLG4 NCKAP1 CRMP1 ITM2B SIX3
Column: v1.xml-Table_2-Genesymbol

Paper: PMC4281019
